Paper: PMC10328004
Source: Rummagene, which extracts columns of genes from supplementary tables. Genes are given as human symbols even where the study used another organism, and not in the table's order.

Column: sj-pdf-1-ccx-10.1177_10732748231167257.pdf-1-Unnamed_0
Caption: Supplemental Material - Detection of Nine Oncogenes Amplification in Lung and Colorectal Cancer Formalin-Fixed Paraffin-Embedded Tissue Samples using Combined Next-Generation Sequencing-Based Script and Digital Droplet Polymerase Chain Reaction  Click here for additional data file
Genes (8): BRAF, EGFR, ERBB2, FGFR1, FGFR2, FGFR3, KRAS, MET
